Source: Rummagene, which extracts columns of genes from supplementary tables. Genes are given as human symbols even where the study used another organism, and not in the table's order.

Genes (268): AFF4, AGO2, AKAP8, ALK, ANKRD52, ANXA11, APC, AR, ARID1A, ASXL1, ATR, AXIN1, AZI2, BASP1, BLNK, BMI1, BPTF, BRD3, BRD4, C9orf72, CAPRIN1, CBX2, CBX7, CCDC6, CCNT1, CD2AP, CELF1, CHAF1A, CIRBP, CKAP5, CLIP1, CPEB2, CPEB3, CPEB4, CRTC2, CSTF2, CSTF2T, DACT1, DAXX, DAZAP1, DCHS1, DCP1A, DDIT3, DDX21, DDX3X, DDX4, DDX5, DDX6, DHX9, DLGAP1, DNAJB1, DYRK3, EGFR, EIF4G3, EML4, EP300, ERC1, EWSR1, EZH2, FBL, FGFR1, FGFR2, FLG, FLT1, FMR1, FUS, FXR1, G3BP1, G3BP2, GATA3, GCC1, GCC2, GLE1, GLIPR2, GNL2, GOLGA2, H1-2, H1-3, HDAC6, HEXIM1, HNRNPA0, HNRNPA1, HNRNPA1L2, HNRNPA3, HNRNPAB, HNRNPH1, HNRNPH2, HOXA13, HOXA9, HOXD13, HSF1, HSPA1A, HSPA1L, HSPA5, HSPA6, HSPA8, HSPB2, HSPB3, HTT, INAVA, INCENP, IRF3, JPH2, KDM1A, KDM5A, KDM6A, KDM7A, KDR, KEAP1, LAT, LATS1, LEMD2, LGALS3, LIMD1, LMNA, LNP1, MAP1LC3A, MAP1LC3B, MAP3K15, MATR3, MAVS, MBP, MCM7, MDC1, MED1, MED12, MED13, MED15, MED16, MED4, METTL14, METTL3, MICALL2, MLLT1, MORC3, MTERF1, MX1, MYC, MYO7A, MYO7B, NBR1, NCK1, NCOA3, NELFA, NELFE, NONO, NPHS1, NPM1, NSD1, NUCLEOLIN, NUFIP2, NUP153, NUP98, P4HB, PABPC1, PAK2, PCM1, PCNT, PFAS, PHC1, PHF3, PLRG1, PML, POLR1B, POLR1D, POLRMT, POT1, POU5F1, PRC1, PRNP, PRRX1, PSMA3, PSMB2, PSMD4, PSPC1, PTBP1, PTPN11, PTPN23, PUM1, PUM2, RACK1, RAD23B, RB1CC1, RBFOX1, RBM14, RBM20, RBM3, RET, RNF2, RUNX2, SAFB, SARM1, SCAF4, SERBP1, SETD2, SF3B1, SFPQ, SH3KBP1, SHC1, SIM2, SMAD3, SMARCA4, SMARCA5, SNRNP70, SPOP, SRRM1, SRRM2, SRSF1, SRSF2, STAT3, STIL, STING1, STUB1, SUCO, SUMO3, SURF6, SUV39H1, TACC3, TAF15, TARDBP, TBK1, TBKBP1, TBP, TEAD1, TEAD4, TEFM, TERF1, TEX264, TFAM, TFB2M, TFEB, TIA1, TIAL1, TINF2, TJP2, TJP3, TNIP2, TNRC6B, TPP1, TREX1, TRIM28, TRIP11, U2AF2, UBAP2L, UBE3A, UBQLN1, UBQLN2, UBQLN4, USH1C, USH1G, USP10, USP42, UTY, WAS, WASL, WIPI2, WTAP, XYLT2, YAP1, YBX1, YTHDC1, YTHDF1, YTHDF2, YTHDF3, ZFAND1, ZFP36L1, ZMYND8, ZNF207
Column: CCS3-19-e70054-s002.xlsx-Table_S2-Unnamed_6

Genes (31): AGO2, ASXL1, ATR, CBX2, CBX7, CHAF1A, CPEB3, DDIT3, DDX21, DYRK3, EZH2, FBL, FGFR2, HNRNPA1L2, HOXA9, HSF1, HSPA6, HSPB3, JPH2, MCM7, MYO7A, NONO, NPM1, POLR1B, PRRX1, STIL, SUV39H1, TACC3, TEAD4, TRIM28, YTHDF1
Column: CCS3-19-e70054-s002.xlsx-Table_S4-Table_S4_32_differential_gene_expression_matrices_related_to_LLPS

Paper: PMC12582976
